Paper: PMC9444450
Gene lists read by software from the paper's tables and supplementary files (Rummagene). Names were converted to human gene symbols, whatever the organism studied; row order is not kept.

Column: CRJ2022-1394088.nxml--Hub_gene
Caption: PPI network were HSP90AA1, CDC5L, MDM2, LRRK2, CFTR, IQGAP1, CAND1, TOP2A, DDX21, and HIF1A (**Table 3**)  Top 10 hub genesHSP90AA1CDC5LMDM2LRRK2CFTRIQGAP1CAND1TOP2ADDX21HIF1A
Genes (10): CAND1, CDC5L, CFTR, DDX21, HIF1A, HSP90AA1, IQGAP1, LRRK2, MDM2, TOP2A
